Paper: PMC8282055
Source: Rummagene, which extracts columns of genes from supplementary tables. Genes are given as human symbols even where the study used another organism, and not in the table's order.

Column: fphar-12-630198.nxml--Target
Caption: GeneCards indicated a higher pertinence to the disease. As such, the top 71 targets (**Table 2**)  Top 71 directly relevant targets of Rubus chingii var. suavissimus in lipid metabolism disorder based on GeneCardsXDHAPOA2OTCGSTP1CYP19A1ALDH2ARCFTRTLR4MPOG6PDPTGS2CYP1B1MTORGSRFABP2VEGFANR3C2CYP17A1HSD11B1NR1H3PIK3CASOD2CES1MAPK1TTRACC1PAHALOX5FASFTOSCDPTPN11SELEaP2–
Genes (35): ABCB1, ACE, AKT1, ALB, APP, CNR1, COMT, CYP1A2, CYP2C9, CYP2D6, CYP3A4, DRD2, DRD4, ESR1, F2, GBA1, HMGCR, INSR, JAK2, LPL, MAOA, MAPT, NOS3, NR1H2, NR1H4, NR3C1, PPARA, PPARD, SERPINE1, SLC6A3, SNCA, SREBF1, TNF, TP53, VDR

Column: fphar-12-630198.nxml--Target_1
Genes (34): ALDH2, ALOX5, APOA2, AR, CES1, CFTR, CYP17A1, CYP19A1, CYP1B1, FABP2, FABP4, FAS, FTO, G6PD, GSR, GSTP1, HSD11B1, MAPK1, MPO, MTOR, NR1H3, NR3C2, OTC, PAH, PIK3CA, PTGS2, PTPN11, SCD, SELE, SOD2, TLR4, TTR, VEGFA, XDH
